Paper: PMC9494677
Source: Rummagene, which extracts columns of genes from supplementary tables. Genes are given as human symbols even where the study used another organism, and not in the table's order.

Column: Supplementary_Data2.xlsx-Supplementary_Table_1-Table_SI_Differentially_expressed_genes_in_RIPK3_higher_and_lower_groups_from_TCGA
Caption: differentially expressed genes were identified, including 603 up- and 260 downregulated genes (Fig. 3A, **Table SI**)  Supporting Data
Genes (862): ABCA9, ABI3, ACAN, ACAP1, ACKR1, ACP5, ACSL5, ACTG2, ACTN1, ACVRL1, ADA2, ADAM11, ADAM22, ADAM28, ADAMDEC1, ADAMTS2, ADAMTS5, ADAP1, ADAP2, ADCY5, ADGRB2, ADGRL1, ADH1B, ADH1C, AFF3, AIF1, AIM2, AKAP1, ALDH1A1, ALDH1A3, ALDH1B1, ALOX5, ALOX5AP, ALPL, ANKRD22, ANO1, ANPEP, ANXA1, AOAH, AOX1, APBB1IP, APLNR, APLP1, APOBEC3H, APOBR, APOC1, APOE, APOL1, APOL3, APOL4, AQP3, AR, ARHGAP15, ARHGAP30, ARHGAP4, ARHGAP45, ARHGAP9, ARHGEF26, ARL11, ARL4C, ASB2, ATAD2, ATP9A, B4GALNT4, BARX1, BATF, BATF2, BCHE, BCL2A1, BEND5, BEX1, BIN2, BRIP1, BST2, BTK, C16orf54, C1QA, C1QB, C1QC, C1QL1, C1QL4, C1R, C1S, C1orf162, C1orf226, C2, C3, C3AR1, C3orf70, C5AR1, C6orf132, C8orf88, CA12, CA3, CA9, CACNA1C, CACNG4, CADM3, CALHM6, CAP2, CAPN6, CARD11, CARD9, CASP1, CASP4, CASQ2, CBLN1, CBX2, CCDC88B, CCL13, CCL17, CCL18, CCL19, CCL2, CCL23, CCL26, CCL3, CCL3L1, CCL4, CCL4L2, CCL5, CCL8, CCN5, CCR1, CCR2, CCR5, CCR7, CCRL2, CD14, CD163, CD163L1, CD180, CD1C, CD2, CD200R1, CD209, CD247, CD248, CD27, CD28, CD300A, CD300C, CD300LF, CD33, CD37, CD38, CD3D, CD3E, CD3G, CD4, CD40, CD48, CD5, CD52, CD53, CD55, CD6, CD68, CD69, CD7, CD70, CD72, CD74, CD79A, CD79B, CD84, CD86, CD8A, CD8B, CD96, CDC42EP2, CDH3, CEACAM21, CENPV, CETP, CFB, CFD, CFH, CFP, CHODL, CHRDL2, CIB2, CIITA, CIMAP3, CKMT2, CLEC10A, CLEC12A, CLEC3B, CLEC4A, CLEC4E, CLEC4G, CLEC7A, CMKLR1, CMKLR2, CMTM7, CNIH2, CNN1, COL4A5, COL4A6, CORO1A, CPA3, CPVL, CR1, CRABP1, CRMP1, CRTAC1, CRTAM, CRYBB1, CSDC2, CSF1, CSF1R, CSF2RA, CSF2RB, CSF3R, CSRP2, CST3, CST7, CSTA, CTLA4, CTSC, CTSG, CTSS, CTSV, CTSW, CTSZ, CTXN1, CXADR, CXCL1, CXCL10, CXCL11, CXCL12, CXCL13, CXCL14, CXCL16, CXCL9, CXCR3, CXCR6, CYB561, CYBA, CYBB, CYTH4, CYTIP, DAB2, DACT3, DAPP1, DCAF12L2, DCN, DCX, DEF6, DEFB1, DENND1C, DENND2D, DES, DIRAS1, DKK1, DOCK2, DOCK8, DOK2, DOK3, DPEP2, DPT, DPYSL5, DRAM1, EBF4, EBI3, ECM1, EDNRA, EEF1A2, EFEMP1, EMB, EMILIN2, EMILIN3, EOMES, EPHB1, EPSTI1, ETV7, EVI2A, EVI2B, F13A1, FABP4, FAM184A, FAM20A, FAM241B, FAM78A, FASLG, FAT3, FBLN2, FBP1, FBXL22, FBXO32, FCER1G, FCGR1A, FCGR2A, FCGR2B, FCGR3A, FCN1, FDCSP, FERMT3, FGD2, FGD3, FGFR2, FGL2, FGR, FHL1, FLVCR2, FMNL1, FOLR2, FOXP3, FPR1, FPR3, FUCA1, FUOM, FYB1, GABBR2, GALNT17, GAS7, GBP4, GBP5, GFPT2, GGT5, GGTA1, GIMAP1, GIMAP2, GIMAP4, GIMAP6, GIMAP7, GIMAP8, GMFG, GNA15, GNAO1, GNAZ, GNG4, GNGT2, GNLY, GPR132, GPR171, GPR34, GPR65, GPR84, GPRASP1, GPSM3, GRIK5, GZMA, GZMB, GZMH, GZMK, GZMM, HAND2, HAS1, HAVCR2, HCK, HCLS1, HCST, HEPH, HEY2, HK3, HLA-B, HLA-C, HLA-DMA, HLA-DMB, HLA-DOA, HLA-DOB, HLA-DPA1, HLA-DPB1, HLA-DQA1, HLA-DQA2, HLA-DQB1, HLA-DQB2, HLA-DRA, HLA-DRB1, HLA-DRB5, HLA-E, HLA-F, HMGN5, HMOX1, HOXB13, HOXC12, HOXC13, HPGDS, HSD3B7, HSH2D, HSPB3, HSPB7, HTRA3, ICAM1, ICAM3, ICOS, IDO1, IFI27, IFITM1, IGFBP6, IGFBPL1, IGLL5, IGSF6, IGSF9B, IKZF1, IKZF3, IL10RA, IL12RB1, IL15RA, IL16, IL17B, IL17RD, IL18, IL20RB, IL21R, IL2RA, IL2RB, IL2RG, IL32, IL4I1, IL6, IL7R, INPP5D, IRF1, IRF5, IRF8, ISOC1, ISYNA1, ITGA8, ITGAL, ITGAM, ITGAX, ITGB1BP2, ITGB2, ITPR1, JAK3, JAML, JCHAIN, JPH2, KANK2, KCNG1, KCNH2, KCNJ5, KCNMB1, KCNQ1, KCNQ4, KLHDC7B, KLHL23, KLHL38, KLHL42, KLRB1, LAG3, LAIR1, LAPTM5, LAT2, LCK, LCP1, LCP2, LDOC1, LEFTY2, LGALS2, LGALS9, LGMN, LHX2, LILRA5, LILRB1, LILRB2, LILRB3, LILRB4, LILRB5, LMO1, LMOD1, LONRF2, LPAR5, LRRC25, LRRC32, LRRC4B, LRRN1, LSP1, LST1, LTB, LUM, LXN, LY86, LYL1, LYN, LYVE1, LYZ, MAOB, MAP3K8, MAP4K1, MAPK10, MAPK4, MARCHF1, MARCO, MATN2, MEDAG, MEIS1, MEIS2, METRNL, METTL24, MEX3A, MFNG, MGARP, MILR1, MKX, MLLT11, MMP19, MMP2, MMP9, MNDA, MORN5, MPEG1, MPP2, MPP7, MRAP2, MRC1, MS4A4A, MS4A4E, MS4A6A, MS4A7, MSR1, MT1F, MT2A, MTSS2, MXRA5, MXRA8, MYH10, MYH11, MYLK, MYO1F, MYO1G, MYO7A, MYOC, MYOCD, MZB1, NAV2, NCAM1, NCF1, NCF2, NCF4, NCKAP1L, NCR3, NFAM1, NIBAN1, NINJ2, NIPAL4, NKG7, NKX2-5, NLRP3, NNMT, NPL, NPNT, NPTX2, NRK, NRROS, NRTN, NT5E, NTN1, NTN4, NXPH4, OAS1, OASL, OGN, OR2I1, OSCAR, OSM, OSTN, OXCT1, P2RY10, P2RY13, P2RY6, P2RY8, PALLD, PALM3, PAPSS2, PARVG, PAWR, PBX1, PCDH10, PCOLCE, PCP4, PCSK1N, PCYT1B, PDCD1, PDCD1LG2, PDE3A, PDE6G, PDPN, PDZRN3, PEG10, PEG3, PGM5, PHKA1, PI15, PI16, PI3, PIANP, PIK3AP1, PIK3CD, PIK3R5, PILRA, PLA2G2A, PLA2G2D, PLA2G5, PLAAT4, PLAC9, PLAU, PLAUR, PLCB2, PLEK, PLIN4, PLN, PLPP4, PLTP, PLXNA4, PM20D2, PMAIP1, PNCK, PNMA8A, PODN, PPFIA4, PPP1R12B, PPP1R14A, PPP1R3C, PRF1, PRG4, PRKAA2, PROCR, PROM1, PRPH, PRUNE2, PSMB10, PSMB9, PSTPIP1, PTAFR, PTGES, PTGES3L, PTN, PTPN6, PTPN7, PTPRC, PTPRF, PTX3, PYCARD, PYHIN1, RAB20, RAB9B, RAC2, RAC3, RAMP1, RAMP3, RARRES1, RASAL3, RASD2, RASGRP4, RASL10B, RASL11B, RASL12, RASSF4, RBM24, RBM47, RCN3, RCSD1, REEP1, REEP2, RENBP, RGS1, RGS18, RHBDF2, RHBDL3, RHOH, RIMS2, RIMS3, RIPK3, RIPPLY3, RNASE1, RNASE2, RNASE6, RNASET2, RTN4R, S100A10, S100A4, S100A8, S100A9, S100B, S1PR4, SACK1D, SALL2, SAMSN1, SASH3, SBK1, SBSPON, SCARA5, SCIMP, SCUBE3, SCX, SECTM1, SELL, SELPLG, SEMA6A, SEPTIN3, SERPINA1, SERPINE1, SERPING1, SERTM2, SETBP1, SEZ6L2, SGCA, SH2D1A, SH2D2A, SH3BGRL3, SH3TC1, SHROOM3, SIGLEC1, SIGLEC10, SIGLEC11, SIGLEC14, SIGLEC7, SIGLEC9, SIRPB2, SIRPG, SIT1, SKAP1, SLA, SLA2, SLAMF1, SLAMF6, SLAMF7, SLAMF8, SLC15A3, SLC16A9, SLC22A3, SLC24A3, SLC25A23, SLC2A5, SLC37A2, SLC47A1, SLC49A3, SLC6A8, SLC7A3, SLC7A7, SLCO2B1, SLMAP, SLPI, SMOC1, SMPDL3A, SNAP25, SNX20, SORBS1, SOWAHD, SP140, SPEG, SPI1, SPN, SPOCK2, SRGN, SRPX2, ST14, ST3GAL5, STAB1, STAC2, STAC3, STAT4, STEAP4, STON1, STXBP2, SUSD4, SUSD5, SV2A, SVIL, SYK, SYNM, SYNPO2, TAGAP, TAGLN, TASL, TBC1D10C, TBX21, TBXAS1, TCEAL2, TESPA1, TFEC, TFPI, THEMIS2, TIGIT, TIMD4, TIPE2, TLCD4, TLR2, TLR4, TLR7, TLR8, TMC6, TMC8, TMEM108, TMEM119, TMEM150B, TMEM176A, TMEM176B, TMEM179, TMEM25, TMEM273, TMEM37, TMEM59L, TMEM97, TMEM98, TMIGD3, TMOD1, TMSB15A, TMT1B, TNC, TNFAIP2, TNFAIP6, TNFRSF18, TNFRSF1B, TNFSF10, TNFSF13B, TNFSF8, TNFSF9, TNNT3, TNXB, TPD52L1, TPM2, TPPP3, TPSAB1, TPSB2, TRAF3IP3, TREM2, TRIM45, TRIM9, TRPM2, TSPAN2, TSPAN33, TUB, TWIST2, TXNDC16, TYMP, TYROBP, UBASH3A, UBD, UBE2QL1, UCP2, UNC5D, UNC93B1, VAMP5, VAMP8, VASN, VAV1, VEGFD, VENTX, VGLL3, VLDLR, VMO1, VNN1, VNN2, VSIG4, VSIR, WARS1, WAS, WDFY4, WFDC2, WNT10B, WNT2, XCL1, XCL2, XPNPEP2, ZAP70, ZNF385A, ZNF683, ZNF711
